Gene lists read by software from the paper's tables and supplementary files (Rummagene). Names were converted to human gene symbols, whatever the organism studied; row order is not kept.

Genes (8): SLC6A19, SLC38A4, SLC38A2, SLC1A4, SLC38A1, SLC6A14, SLC1A3, SLC1A5
Column: datasheet1.docx-0-Gene_Name
Caption: Click here for additional data file

Paper: PMC8076599
